Paper: PMC4257417
Gene lists read by software from the paper's tables and supplementary files (Rummagene). Names were converted to human gene symbols, whatever the organism studied; row order is not kept.

Column: e-70-o1273.pdf-4-C3
Genes (9): BBS9, C12orf57, C4A, C5, C6, C7, C9, PLAC8, SUPT20H
